Gene lists read by software from the paper's tables and supplementary files (Rummagene). Names were converted to human gene symbols, whatever the organism studied; row order is not kept.

Genes (579): BCL3 NUDT8 GIPC2 COQ10A HIF1A H6PD GBP3 ADSS1 PRXL2C PCSK1N HLA-E GDA DEXI ALPK1 DOCK9 APOE APOL3 PSMB9 FDX1 NENF DOCK5 LRP11 FCGR2A JOSD2 LIN28B SLC22A1 CD24 ACKR2 LITAF PGP OTULIN FLNC ADM SHC1 HAO2 EBPL PTMS HRCT1 SLC35C1 IFITM3 C1RL ICAM1 SEMA4B SPSB1 COXFA4L3 TRIM15 B3GNT5 TLR3 LPIN2 GPX2 EPS8L2 C11orf24 EHD2 CCNY CCL20 SMPD3 C4BPA ABHD5 LNPK ERO1A RORC SOX9 SERPINA3 CYSTM1 FEZ2 PPP1R3C C1S TM4SF1 TCAF2 TNFRSF1A DUOX2 EPO HSD3B7 RAB32 CYP1A1 PDCD2 STARD10 ACVR1B EPPK1 NOL3 VWCE SLC38A8 PLAGL1 SOD2 SELENOO CDKN1A GLRX5 KLF13 SALL1 HILPDA TMEM165 CEBPB ORM2 TAP1 CNN3 SLC28A1 CP CCDC28A ENDOG EFHC1 MX1 ADAM15 BCAT2 AMFR SLC44A1 ACACB IRF2BPL SRM CYP21A2 TPM1 DUSP23 MGAT4B TXNL4B ITIH4 IMPA2 GBP2 LDLRAD1 INSIG1 APOL1 INAFM1 MUC3A HCAR3 IFNGR1 ZMIZ1 CES2 SHFL FBXO2 EGLN1 PLEKHB2 ECI1 NFIC RASSF4 OAF RAB5IF GLTP CASP7 PHACTR2 ME1 PRSS3 THRSP ARFGEF3 CEP15 SH3BGRL3 GLCE PALM2AKAP2 TYMP HPR NAMPT CORO2A SYT7 PALM3 TSKU TUBB2A SLC2A5 ACSM2B CDCA2 GPT CYP8B1 HP SPATA6L MEIS2 PAPSS2 SLC2A10 FLYWCH2 OSGIN2 DIPK1C STEAP3 OSBPL10 BLOC1S2 APCS LONP2 BRI3BP APOL2 RHEX SLC30A1 ASIP TRADD AKR1C4 RNF103 FAS PIK3IP1 ANPEP AZGP1 GPR155 RABEPK KCTD17 TRIM25 GPR157 IRF1 ELF3 PLEKHF1 C11orf96 HPCAL1 CYP2C9 SERPINA10 SLC25A24 CXCL13 PIR MFSD12 GADD45G SPINK1 ADAMTSL4 SEC14L2 APOA4 MVP CTSS IL32 PIM3 PGK1 S100P LPIN3 SHROOM1 RBM47 ETNK2 PLSCR1 GPAT3 PIM1 AOPEP NUDT7 CYP4F11 TNIP2 CYP3A5 PELI1 ENAH USH1C ATL3 MOCOS RELN TRIB3 CPE DHODH FASN ADGRA3 BCAT1 MYH14 GOLM1 ABCB4 SHMT1 CENPV KLF10 LEAP2 ACSS1 ZC3H12A UBE2L6 P4HA1 LYZ B2M NMB SH3BP2 LGALS3 HSPA4L ZDHHC14 MSN CFHR3 KPNA6 LMO4 SRD5A1 TRAM2 CYP7A1 SLC26A6 SERINC2 OSMR FNDC4 LY6E SAA2 TTC39A RDH16 LRP10 CACUL1 GRINA BLNK ATAD3C SUN2 NQO1 NFKBIZ SP100 BIRC3 NABP1 FRK RHOB SDF4 C6 SAA4 DNAJC1 PKM PIK3AP1 PLIN5 SLC25A28 FADS1 RDH14 BLOC1S4 CTSL S100A9 C1QTNF1 CD68 TNFSF14 GRB14 USP38 MPZL3 RRAS2 RALGAPA2 DNASE2 SPON2 BCL2A1 MTHFR TMEM92 FGL1 TRIM56 CPD DUSP22 CLTB ACSM2A VKORC1 NR2F1 TRIM38 PDK1 NFIL3 SYNE2 SOCS3 PITPNM2 PRKCE NCOA7 PSMB8 FXYD3 GCNT3 SNX10 CRP MIDN CDKN2A PCDH1 CD38 LTBR CRLS1 PNRC1 LHFPL2 RAB31 EGR1 IFITM2 SLC16A3 FAM241A PLAAT3 CNOT12 IFNGR2 TNFRSF21 TSPAN8 GBE1 AQP9 CA9 SNTB2 IP6K3 GAST LRP4 UNC5CL HIF3A GAS6 ETS2 GLRX PTPRF ZBTB7B GMFB CREB3L3 CD44 ARHGEF16 MAP2K6 PLEKHA3 CIMAP1B SAT1 TMEM191B LCN2 PLAAT4 APBB1IP CHRDL2 KLHL2 YBX3 NETO2 SQOR LYN DYSF HK2 TAF10 CLDN12 ABCC3 CASP1 SLC2A6 TRIB1 C8G SGK1 NICOL1 CLDN4 RAC1 TLCD2 ABLIM3 TSHZ2 PPARD SELENOM PYROXD1 EPDR1 ISG20 LPIN1 TAPBP SMIM24 MMP24OS ZMYND8 CIDEC ARMC10 RAB27A FAM174C ATP8B1 SPAG4 RPRD1B HMOX1 PAG1 ACSL5 GCA XPR1 ZMAT3 FNIP2 PKIB S100A11 GNMT OPN3 UGT1A1 MTMR11 SEZ6L2 PLAAT2 ABHD2 SAP30 LRG1 LIPG C1R CITED2 LBP PLA2G2A CHCHD10 SUSD3 PYCARD MROH6 SMIM29 TP53INP1 BTG1 CD3D FAM107B S100A16 CFHR1 ATF3 GCKR SDCBP HLA-B SOCS1 SLC41A2 ORM1 CPM IL18BP ALKBH6 VWA1 NR2F6 SDCBP2 TPGS1 SLC15A1 PFKP CASP4 CCDC71L YWHAH ZBTB16 FOXA2 SLC22A31 FKBP5 C17orf58 TNS2 TMEM45B PLXNB2 MAT1A CRYAB RAB26 NNMT ACTR3C ENOX2 GBP1 LRRC8A RAB11FIP4 ADH1B SCPEP1 B4GALT1 SIRPA ARPC1B MOGAT2 SPP1 ABHD15 SAC3D1 GFOD2 KIF1B TPRN APOL6 ABRACL MGLL TMC5 CEBPD DPYSL2 KLF4 MARCHF2 ZXDB ANXA2 IKBKG LOX TTYH3 RBCK1 TNS1 DTNA IL13RA1 COXFA4L2 CLDN7 ASRGL1 KLF9 FEM1C TIMP1 ERRFI1 SLC25A33 LNX2 HIGD1A IGFBP4 DAO BBC3 S100A14 GJB2 TIFA TOMM40 IL1R1 ARRDC3 EGLN3 GPC4 TNFAIP8 CXCL2 EVL NMT2 TBC1D2B AP1M2 ATP5F1D ABHD12 NHERF2 FAABTP RAMP1 ANTKMT RXRA CHPT1 SLC30A7 WFDC2 SAA1 TGM2 FOSL2 AOX1 MBL2 AKAP7 PDE4DIP PTGR1 HTRA1 RNF213 MPV17 TP53I3 ITGAV AHCYL1 A4GALT KHK TP53INP2 C9 CDHR2 MGST1 GCLM SKAP1 CES1 ABCB1 SETD7 CYP2E1 CA12 HPGD KRT10 HTATIP2 DEPP1 SLC25A1 UNKL
Column: EMS151900-supplement-Figure_6_Source_Data.xlsx-DEG_HBO_differentiation_to_hep-Unnamed_48

Genes (506): SH3PXD2A TCP10L HSD11B1 BBOX1 TMPRSS2 SLPI NFIA HGFAC SLC17A4 FMO5 ANGPTL3 GCGR ENO3 APOM CYP2B6 RPS4Y1 DNASE1L3 ATF7IP2 KCNN2 KIF22 AADAC BST2 FCN3 CNDP1 SIGIRR PXMP2 CHRDL2 ADH1C SPP2 PON1 TFRC RIDA SEC14L2 KCNJ8 FTCD EXPH5 SRD5A1 MIMS2 MDFIC FAM20C FMO3 FKBP5 IGSF9 SLC1A1 HRG VNN1 ECHS1 DEFB1 ALAS1 CYP2E1 CES2 CES1 NDRG2 PROC MFSD2A THOP1 HLA-F SLC43A1 NUDT8 COX20 PLCG2 TAT RNF130 UQCC5 PEX11G FANCC SELENBP1 ALDH5A1 ABCB4 MASP2 GCDH GPT LHPP ZNF90 SAMD4A RETREG1 TUBE1 MACROD1 KBTBD11 CLUH MAP7 NNT HSD17B2 ALDH2 CYP2D6 TNRC18 ANXA10 UROC1 F9 IFITM1 AKR1B10 HAAO CYFIP2 EFHD1 ARHGEF40 HSD17B13 GPR153 PLEC ATP1B1 CYP4A22 CWF19L2 AR ARL8A ALDH1B1 AUTS2 FURIN DHRS1 ABAT RFNG UGT1A1 ESRRA PIGR PRODH2 TSPAN12 UGT3A1 KCND3 MAD1L1 NUDC SERPINC1 RAB17 GASK1A CHI3L1 SHMT2 ENC1 ART4 SSBP3 CYP4A11 LIMS2 PZP TRPM8 ATP5ME USP43 LY6E CYP2C8 LRRC75B CDH23 SLCO1B1 TMPRSS6 LGALS1 CYP2C18 REEP6 GPLD1 F11 GFRA1 SYTL4 SPTBN1 SRGN PHLDA1 AZGP1 YAF2 CA2 CLYBL GPR37 ADCY1 IRS2 MCC MYCL SAMD5 DUSP3 CRP ATF5 WDR72 TSKU MAT1A CYP4V2 NR3C1 SULT2A1 UGT2A3 ZC3H13 FUOM LECT2 CCN1 SLC27A5 FST POLR2L PCK2 METRN LCAT FAAH SLCO1B3 G0S2 AMDHD1 SLC4A4 SLC25A13 FYN PER3 LRP3 SLC43A3 ARSD IGFALS ASPDH ADH4 FXN MAST4 GNMT ANO1 RNF144B ATP13A3 OXT RND3 PDIA4 IL11RA GOLGA2 SLC10A1 GATM PLIN1 OAT HAL ACADM PSAT1 LYNX1 CFHR5 DCAF11 SLC22A1 PRG4 ARHGEF26 HOGA1 SORBS3 GPT2 NAV2 ABCA8 BCHE ADGRG7 UGT2B15 CYP2A6 ACSM3 DYNC2I2 HSPA1A PPARGC1A KCNMA1 AKR7A3 PINK1 AASS GLYATL1 BCO2 MTHFD1 SARDH OLFM2 ABCC9 HPX UGT2B7 NAGA GHR F7 ALDH6A1 TXNIP MT-ATP6 PGLYRP2 CHCHD10 TSC22D3 NR1I3 TTC36 BPI CYP3A4 LGALS4 CCDC57 VTN CDHR5 SULT1A1 LAMA4 PACSIN3 XDH SPTBN2 APLP2 EPB41L4B APOA5 TSPO BOK PON3 LRCOL1 PIPOX GLYAT MYRIP OGDHL HSD17B6 HSD17B8 SLC6A13 SLC2A2 NDUFB1 VIM CPEB4 CPEB3 ACADSB TGFBR2 TMT1A FCF1 TTR ACOX2 IGFBP1 XAB2 ITIH2 PDK4 PET100 MT-ND3 SULT1E1 TRIM55 SLC23A2 MYLK CPED1 MAN1C1 C5 KDM8 KMO SDS LEPR PIK3R1 DDIT4 ARMC6 FXYD1 FETUB MAP7D3 APOH ADH1B HSD17B4 BCKDHB TLE5 COX6A2 SLC25A47 PILRB ANG AOX1 PHYHD1 BAAT MAGIX ADH6 LARP1B SLC66A2 ALDH1L1 ACAT1 CYP1A2 NAT2 CYP2A7 COL5A3 NADK2 CITED4 FGGY ASS1 RTP3 CCN2 C1QB TLCD4 RNF187 MAP2K1 OSGIN1 MRPL1 SHD MLPH TRIM26 NR1D1 DMGDH ADH1A ARMC5 RPH3AL COMTD1 C8A CTH PROSER2 S100A8 ECHDC3 AMOTL2 BDH1 CTSZ ATOH8 CLTRN CLRN3 GRHPR DCXR NEU4 GSTZ1 RASGEF1B DHTKD1 IVD NAT8 CSTA CRIP2 KLF15 GLYCTK ALPL EIF1AY AQP9 RDH16 ST3GAL6 HOMER2 ALDOB ACACB EMP2 APOA2 PANK1 MT-ND1 LAMP1 ALDH8A1 ADI1 HAO1 CLU C9 BAIAP2 CUX2 NBEAL1 SUCLG2 GGCX PAH SLC16A2 IRF6 CYP2C9 CLDN2 C4BPA A1BG NTHL1 ABCA6 ACSM5 ACADS CNKSR3 CDA UGT2B4 CPT2 MPDZ CYP4F2 MFAP3L ERGIC1 PRKAG2 RESF1 IL1RAP AFM CTSF IGF1 ACOT12 GNE TFR2 ECHDC2 TGFBI SEC14L4 KLKB1 DPYS PPP1R1A ANXA6 CCL16 NFIX CPS1 AVPR1A TMPO CHN2 SRF NT5E MME HPGD RAPH1 PBLD SEPTIN4 PPP1R3B CES3 THRSP PLGLB2 ADIRF MPC1 FITM1 HTRA1 IYD CHRNA4 UPB1 MRPS6 ACOX1 SMARCD2 LDHD PLA2G2A GYS2 TST NR1D2 SERPINA5 CA11 MT-ATP8 OTC CAT ASPG GPER1 MT-ND6 FOLH1 HEBP2 LRRC3 NADK GGT1 PCK1 C1QA APOF MT-ND4L TDO2 APCS UGT2B10 MOGAT2 HPD DUSP6 HADH APOL1 CCND1 HMGCS2 NFIB PABPC4 SLC46A3 SMOC1 SERPINA4 FBP1 SHROOM3 ALDH4A1 AKR1D1 CD81 NR0B2 CAV2
Column: EMS151900-supplement-Figure_6_Source_Data.xlsx-DEG_HBO_differentiation_to_hep-Unnamed_66

Genes (437): CYB5R3 NEK6 TMEM176A NUPR1 LECT2 SMLR1 AIG1 SLC2A4RG GSTP1 DIO1 MBNL3 ADH5 TKT TM7SF2 MVK RBP4 C5 AMN PRODH2 TMEM37 MPST AKR1C1 RARRES2 TF TRAPPC6A IGF2 PAH GAMT ITIH3 ECH1 AP1M2 PXMP2 EPHX2 CYP2E1 SERPIND1 ORM2 ACAT2 SORD EHHADH HJV UGT2B10 CFI SPP2 GSTA2 SLCO2B1 THBS4 GAPDH CFB HSP90AA1 PGK1 ACOT13 CYP3A7 C1QTNF12 CA5A PLIN2 HPN PAQR9 CTSD PLA2G12B VWCE ADH6 FABP1 FASN SIVA1 EFNA1 TXNIP TMED6 TTR MPC2 TM4SF5 CSF3R DDIT4 SLC40A1 MT-ND4 AOX1 LSS SERPINA10 SULT2A1 AGT FCGRT FTL SERPINA4 BCAM VIL1 ACOX2 C2 C8A IGFBP1 HLA-C NHERF1 HPX F2 MTTP FXYD2 COXFA4L2 AGXT TPI1 SLC25A1 DLK1 GSTA1 ACSL4 MPZL2 SOD2 SAT2 CERS4 ADH1A CYP4F12 PHYH GBE1 HYAL1 SLC2A2 SPINK1 LPIN1 APOM ERO1A RHBG ALB CHST13 ERG28 PEG3 GLTPD2 ACSM2B SELENOP H1-0 TM4SF4 CIDEB RELN C1orf115 RAB32 HHEX GCAT ELP1 ST6GAL1 SLC29A4 ASGR2 TYMS PEMT GJB1 KNG1 XBP1 TTC39C FBXO17 AKR1C2 ERRFI1 DBI SLC7A2 DHCR24 MGST2 HPD SLC13A5 HAAO SLC38A3 QPRT PPP1R3C CRYL1 PGM1 DCXR CD302 ANGPTL8 SLC37A4 CFH GCHFR ANPEP CISD3 TMEM82 PCYT2 CPB2 FAM13A A1CF ARG1 DMKN MT-CO1 FGB SULT1A1 FGA MGMT AKR1C3 ALDH6A1 HSD17B14 GGH GPX2 FADS2 ANG HMGCS1 SERPINF1 PLG PIGZ ALDH3A2 ZNF395 C1S TMEM141 FGL1 ITIH1 HMGCR SLCO4C1 PLAAT3 PBLD SCML1 SMIM1 EPHX1 GALK1 CEBPA ECM2 JAML ALDH1L1 MASP2 C1R BNIP3L C8B APOB GC PCBD1 HINT1 APOC1 TMCC1 NDRG1 CPN1 ADH4 HINT2 RPL18 ASS1 APOC3 PCK1 MMP11 AK4 CD7 UPK3A LBP SERPINA7 B2M HGD DHRS3 GPC3 TRIB3 FOXA3 ETFB HP C3 AGTR1 SPON2 CYP1A1 PROS1 SLC39A5 LIPC GSTM4 ACSS2 HMGCL PCSK9 MBL2 CPS1 SERPINA11 SLC27A2 ACSS3 CSTB AFP ITIH2 CP SOD1 MT-ND1 ASPDH SYNE4 SAA4 MAN1A1 ELF3 ADM EBP GRHPR ARSL ITIH4 APOA2 FDFT1 APOA4 VTN FADS1 AGMAT F7 GDF15 PPP1R16A LRG1 NR1H4 CKB PRAP1 ABCC6 F5 AURKB SERPINF2 PFKL STARD10 POR DPYS ALDH2 GATM KLB PCOLCE C2orf72 MLXIPL NR0B2 CYP27A1 ABCG5 NADK2 IFITM3 APOA1 MT-CO3 TMEM220 HPR LEAP2 SCD PROC TMEM45B DHCR7 EPAS1 FTCD MASP1 UNC93A ATF5 APOE MGST1 RBP5 HLF DGAT2 COL2A1 TOP2A LCAT PCSK6 MSMO1 F10 TMEM205 APOH FAM3B AKR1C4 SCARB1 SERPING1 STARD4 MMAB CLU A2M SERPINA6 RGN SERPINC1 CYB5A FDPS PTGR1 SERPINB1 HABP2 RPLP0 TST CFHR1 ALDH1A1 CYP3A5 COA3 ASL FAM162A ARLN ALDH4A1 TFR2 POP7 KHK AMBP APOC2 APOA5 ELOVL6 RRM2 CDK1 DUSP9 ECI1 FGG ENO1 HSD17B7 SC5D SERPINA5 SERINC2 TKFC CHCHD10 MT-ND2 ANGPTL3 FTH1 CCDC183 SLC67A1 SQLE IMPA2 DDAH1 INSIG1 CA9 CDO1 ALDOB MTUS1 ACAA1 TMEM86B F13B FMO5 ASGR1 PEBP1 IGSF1 CDCA2 SLC16A3 TMEM123 HSD17B12 RAB26 PROZ DDT SNTB1 SCCPDH ACSM2A MTCH2 MST1 LDHA MAT1A IDH1 IDH2 PSME1 MVD ALDOC GOLT1A PHGDH TCEA3 REC8 UBE2C IDI1 CYP19A1 F12 NCOA4 MT-CYB IL32 TMT1A ORM1 NDUFS4 SLC22A9 HSBP1L1 GLUD1 AHSG EPO BNIP3 TMEM97 PIPOX CYP4F3 PRXL2A TMEM176B
Column: EMS151900-supplement-Figure_6_Source_Data.xlsx-DEG_HBO_differentiation_to_chol-Unnamed_6

Genes (1581): RCHY1 NAA20 CREB3 PIN1 NUDT5 AGTRAP ESD NR2F1 EIF3D DCAF13 LDHB EIF4E PDGFA MAD2L2 BANF1 ERGIC2 AGMO BZW2 NKAIN4 ACTR10 FSTL1 MESD LAMP5 FKBP10 LGALS1 PSMB3 MFGE8 S100A13 UBE2E2 SMARCA1 RAP2B COL5A1 EBNA1BP2 BEX1 SRP9 PLPP1 CCT6A CLDND1 ADAMTS16 CARHSP1 POLR2G TSPAN5 PDGFRA CDK6 CAPZA2 NUMBL MOSPD1 TUBA1A RNFT1 MAPK6 RPS3A PLIN3 SPCS2 NRBF2 STT3B SMARCB1 CYB5R3 NUDC RPL29 BMPR2 RPL5 PPP2CA MRS2 RPL11 MTCH1 TMEM167A PPIE VKORC1 ZFAND6 SUSD4 PAIP2 GULP1 DSC2 BMP1 CST6 SNAI1 LEFTY1 RO60 TIMM17B ME3 TAF12 PTEN RARS2 RUNX2 SMARCE1 SUMO1 MARCKS SYT11 TNC A1BG SEC61G SEC13 PELO LEFTY2 PHGDH YWHAZ FKBP14 BCAS2 YIF1A COPB1 DTD1 FNDC3B GGH HM13 ITGAV ATP6V0B SMIM12 MRPL48 ILK PTPRN NPC2 PRAF2 HSPB8 TGFBI CSRP1 CCDC50 SRGAP2C CBX3 AMD1 AURKAIP1 CALU FAM89B ABCA1 UBL7 MRPL13 TIGAR MRPL37 COPE TATDN1 NT5DC2 MCUB SNX2 PSMD7 IGF2 MPG PDLIM4 RABIF ADA TWF1 TSPAN4 SEC14L2 ARID3A PCNP LEF1 JAGN1 NUDT4 RHOC ALG8 STX8 TANK SPATC1L CCN2 IGF2BP1 HNRNPR PPP2R1A RTCA PTHLH COL18A1 NKD1 ANGPTL4 BDNF RAB11B VPS25 COPS3 YIF1B CDH2 POMP NTAN1 LTBP4 NEDD8 CLTB SNX4 FMNL3 LAPTM4B NSMCE1 PPP3CA S100A3 RHOB CXXC4 CDK5RAP2 TCP1 H3-3A ANO6 SAMD11 GCSH HNRNPC MRPS2 LDLRAD4 RAB22A SLC38A1 FKBP7 RSL24D1 MDFI FGB RANBP1 IGFBP2 SOWAHC TXN2 GOSR2 PABPC1 PPIC TPI1 ODAPH SERPINH1 DYRK4 AKIP1 SRSF2 COPS8 IER3 RPL10A SLC25A14 PSMD8 ATP5F1A SLC38A2 METTL23 UBXN11 CRLF1 B4GALT7 MMADHC GPX8 ARHGEF40 ELK3 CCNC SERPINF1 GEMIN7 PRKD3 ANAPC11 GNB4 NPW DNAJC4 RAI14 PPP1R18 PID1 FUNDC2 ROBO1 ANAPC13 MICAL2 CCDC167 SGCE PGLS YBX3 PTK7 IL6ST PRMT6 SNRPB2 HERPUD1 HYCC1 PGRMC2 EIF1 PAWR GGPS1 TMED9 SLC39A13 ZNF880 SERPINE1 PRKCI LBH TMX1 MYO10 MRPL42 TMEM126A PSMG3 RNF181 ELOF1 UQCC2 HAPSTR1 DAD1 DGUOK ANXA6 SPNS1 DMAP1 ADAM12 GXYLT2 SSR3 RNF126 TFPT UCK2 SNAP23 RAP1A MED19 CDC34 CAV1 COL5A2 PIK3CD FARP1 GLIPR1 LTBP2 TMEM165 MRAS RAD23B ACTR1B FNTA POLR3H RPS15 MAF DPH3 FKBP8 SMIM15 AMBP MYDGF DPCD GLIS3 HNRNPA0 PRRC1 ARL16 MRPL10 ITGA1 PAIP1 SMIM10L1 CCM2 DHPS IAH1 MRPL28 PCSK1N IGF1R EXTL2 MED21 KDM5B NXPH4 MAGEH1 RBX1 GPC3 DUSP11 HIKESHI BAMBI XTBD1 RPL21 C1D PPP3CB SERPINA1 PPP1R14B TM2D1 TIMM8A EI24 NAGK ENPP1 SMOX SRD5A1 UGP2 ALG5 URI1 SDF2L1 TMEM45A PFDN1 EVA1A EEF2 NDFIP2 RPL24 RPL13 FLRT2 PSMB6 TMEM230 PCDH9 EIF3M SNRPD1 SRP19 RCN3 NDUFS5 CIRBP ATOX1 RCN2 EMC7 PRCP SUMO2 EIF2B1 ACTN1 GMPPA GPAM EIF3F LACTB TNFRSF21 HCFC1R1 PIN4 BFAR SNX17 SRSF8 SMYD2 SEMA7A GRAMD1A RBP1 LARP6 SEMA3C B3GAT3 SF3B6 BHLHE40 SKIL COL6A3 MUC12 COPS4 UBALD1 ARPC1B RBM7 RACK1 PHLDA1 NACA SEC23A LSM14A MORF4L1 MCTS1 EPDR1 EIF5AL1 STXBP6 CUEDC2 POLR2K ELOB MAP3K4 NCS1 DNAJC22 UCHL1 DNAJC12 WDR13 OLFML3 PFN2 SMS LSM6 FURIN CCDC28B SNF8 MAPKAP1 TIPRL RPS6 PLEK2 VTN MT2A EPHB2 ULK1 TGFB1I1 MYG1 MAFB RPLP0 RPL15 JAG1 UCHL3 IGF2BP2 UBE2W NUTF2 RPL27 RPS26 KHDRBS1 CKAP4 F2RL1 RABGGTB CCDC71 CALD1 VAMP7 RPL18A MRPL44 CDC42SE1 CCT3 PLEKHO1 TIMM22 MTHFS TNFRSF12A POMC NID1 NBL1 FAM174C QPCT EIF4A1 SNX3 COL1A1 AK6 SIAH1 MPV17 SLC36A4 ORAI2 FSCN1 CD99 HDIP1 FUOM AOPEP BMF TSPAN2 BOD1 DAAM2 ARF4 COPZ1 TOMM40 CNIH1 SH3BGRL CDKN2B NCBP2 NDUFAF3 CTNNBIP1 AGPAT4 TRIO LIMS1 SMIM30 BCKDK UBE2S XRCC5 ZNRD2 ACSS3 TMCO1 SSRP1 BGN ABT1 PPP2R3C NME1 BSG GSTO1 PPP1R14A RPL10 PCMT1 NR3C1 NARF GPAA1 COL7A1 CCDC90B TIMP1 CRLS1 BRIX1 PSMD4 TMED3 CDH6 ENC1 CAMTA1 YBX1 FYTTD1 TTC3 PLOD2 EGR1 CCDC74A UBTD1 ARPC4 HEY1 KPNA3 FGFR1 RND1 FKBP11 FLYWCH2 JADE1 SIRPA VASN DPM2 ACTL6A ERRFI1 FKBP3 RNASEH2C EIF3E NINJ1 PDGFC RASD1 RPL31 SHMT2 PDAP1 DNAJB9 VMP1 IKBIP TAX1BP3 RDX NUDT21 SRPX2 SORBS2 TMEM223 ARMC1 ARRDC3 APCDD1L ARPC1A EGLN3 PLPP4 GTSF1 TPM1 PMF1 UFD1 RPS18 ETS1 FOXS1 GMPS TUBB COPS2 ELMOD2 ENAH ALPK2 ATP1B3 PFDN4 C1orf56 SLC2A13 RAB34 PMP22 CPE ZNF644 FNDC4 DCUN1D5 GADD45GIP1 STK38L FLNC FRMD6 MRPS16 SGCA TRUB2 SEC31A TCF4 UBASH3B MAP1B SLC35B3 NPM1 MGMT NPM3 AXL AP2S1 ANXA2 ACP2 ADSL PBX3 SRM MTLN SCG5 PALLD CBFB CDC37L1 TIMP4 ADAMTS6 PPP2R3A ABRAXAS1 H2AZ1 MAP4 NSL1 TMEM60 PGAM1 TXNDC15 RAB2A GPX4 TEAD2 ATG12 ITGB1 TRIAP1 C19orf53 EEF1E1 TMEM190 SPCS3 AP1S1 HMGA2 MED31 PRKRA UQCRC1 RGS10 MBOAT2 MZT2B THAP1 CNN3 SMPDL3A ATP5MJ DBN1 MCRIP1 PRPS1 CFH TRAPPC1 SIL1 FKBP2 EEF1A1 IFITM10 C1QBP COX11 COA8 CREM BTG3 RPS27A P3H2 MRPS12 PYCR1 PSMD2 TMEM203 ERH TIMM10 WNT5B EIF5A UNK SRSF9 SARAF HSPA5 BET1 PGM3 PLOD1 TSPAN13 OAZ2 HEYL ACTA2 UROS PDIA3 TIMM10B MRPS11 LRIG3 ARID5A SLC71A1 RPGRIP1L NDUFA5 SH3KBP1 STRA6 ANP32E SELENOT SMIM14 CNOT7 RIC8A NDN PHPT1 RPL35 CISD2 GADD45B MANF PRKAR1A USP14 AADAC ECHDC1 SRA1 ITGA5 LYPLA1 RTL8B ASF1A PIGC PSMD13 HAUS1 CKLF TMEM59L CDK4 ASMTL STOML2 RPL32 SRPX EIF2A HSBP1 SCOC TM9SF2 UBE2I HNRNPH2 GPC6 PDIA4 EEF1B2 UBE2L3 RPS3 INHBA HDAC2 ZNHIT1 ARHGAP5 UBE2E3 EEF1D EIF3H SRGAP2 UBE2D3 DLK1 NUBP2 SPSB1 MAP3K8 BICC1 POLR1D NDUFB11 PHB1 ANKH URM1 SMIM7 TAF7 SNRPC PON2 ACAT1 RNF121 TEX30 CHD9 COL1A2 UBE2Q2 NDUFS3 TNFRSF19 HBS1L SRRD SLC2A3 ARF6 WTAP AMOTL1 BUD31 EIF3I CTSB NRBP1 RABAC1 RECK TLN1 POLR2C BCAT1 CCT2 THOC3 TIMM13 GABARAPL1 TPRKB PHLDB2 CCDC85B GREM1 RSU1 RPL28 FAM114A1 FNDC3A SVBP GTF2A2 ADAM17 RNF7 USB1 NDUFB9 TGFB2 TUSC3 PSAT1 RPL35A OAF SULF2 ERI3 MRPL2 CRIP2 BEX3 CCDC88A MAF1 TSSC4 SPTSSB PLEKHA1 COQ10B PLAUR APRT YIPF2 MYL6B SLC20A1 NUS1 TXNDC12 COMMD3 COMMD9 SUGCT BUB3 RPL4 RNF128 VSTM4 DNAJB4 PKIB MYADM DUT SRP72 ADRM1 CHST11 NRP1 C1orf52 ATXN1 F2R CAPZB MRPL22 RPS15A BAG2 COX7A2L FASTK GRK6 SLC49A3 BASP1 PSMC4 CSDE1 SEPTIN10 PFN1 CAVIN1 TAGLN NDUFB8 HARS1 TADA3 PPP1CB EMP3 ST3GAL4 PACS1 TMEM101 PSMB5 RAMAC RPLP1 S100A16 ARPC5 E2F6 SPHK1 LYPD1 MTX1 IMPDH2 TUBB6 SEPTIN6 RAB7A SPRY2 CFL2 PLP2 MAZ NUDT9 ABHD14A PDLIM7 COMP CHPF2 PSMB7 MRPS15 LRRC8C SS18 MRC2 HNRNPDL P3H1 PAFAH1B2 LSM1 YWHAQ BCL7C IER3IP1 NNMT RPS27L EGFR EGR2 UBE2D1 RPSA DNAJB6 CDO1 HSD17B10 BORCS8 MRPL27 KDELR1 PTTG1 VCAN DERL2 RAP1B PLK2 HNMT SPOCK1 BMP6 BCL2L12 SMURF2 ST3GAL2 MANBAL UGT2B4 SLC2A12 ACTR3 INPP5F C1orf122 PDIA6 RNASEH2B ENO1 PSMB2 VIM NANOS3 IFTAP DLX2 CD276 LIMD2 CD58 KDELR3 CD151 EIF3G RALB RPL13A LAPTM4A SEC24D HSPA13 FLNA TMEM158 NECTIN4 RPS2 SFRP1 DUSP14 APOC1 CNPY2 AMIGO2 SNRNP40 CNBP EYA3 LSM7 LCMT1 TOMM22 SLC25A3 AREG SMCO4 ECHDC3 IFRD1 ADAMTS12 APOC2 COL27A1 OLFM2 AP1S2 BCL11A HPF1 FN1 FBLN1 UPP1 SERF2 TIMM17A FBXO22 SEC61B PLXND1 STMN1 ACTG1 SUPT4H1 PRDX4 MRPS27 SCFD1 ACAA2 MORF4L2 PEDS1 MAOB ZNF697 MOB4 WDR54 PRICKLE2 DOCK4 GAMT NHP2 PSMC1 FSTL3 TRAPPC3 MYL6 SUMF2 RPS7 SRPRB BLOC1S2 CADM1 IVNS1ABP RAP2A ARL4C RPS4Y1 TCEAL9 MRPL47 RPS23 NAV2 SELENOM SUB1 JKAMP S100A11 EMILIN2 XRN2 TIMP3 TMX4 DZIP1 TFPI EIF4A2 CCNH BNIP2 PLD3 CNTNAP2 BEX4 TAGLN3 SERPINI1 N4BP2 UFM1 ABHD13 ZFAND2A PSMA2 APBB2 CSRP2 PSMD6 RPL27A RTL8C CACHD1 IFNGR2 EIF2S3 CWC15 ITPA GLT8D1 AASDHPPT CALR USP11 RTRAF ZDHHC2 PITPNC1 IMP4 MYLK C6orf120 NRP2 PFDN2 RPL19 BMERB1 RCN1 COPS6 SRSF3 NES RPS17 GNAI3 PRDX1 MZT2A RPL22L1 GIP P3H3 METTL9 SLC16A2 NDUFS2 IGFBP5 JARID2 SRGAP2B YIPF3 FKBP1A KPNA2 MRPL15 RPL14 PTMS ANXA8 RPS4X TMEM50A TMEM117 KLHDC8B NME7 PLS3 LMAN1 POLR1G ABLIM3 WDR41 RPL18 PHKG1 NEDD9 DEGS1 PHLDA3 PEG10 NDUFS8 RANGRF ILF2 COA1 GRIA3 RPS6KB2 FGF1 PRDX6 UBE2K DLGAP4 PTOV1 PAPSS1 LPAR6 CERS5 PPIA HACD3 KATNBL1 PAPPA ELL2 RAB30 GAD1 LDOC1 PACSIN3 GAL SEC63 MED28 RRAGA FAAP20 LYRM4 RNF2 GOLT1B CYCS EFHD2 ACTB MSANTD3 P4HA2 REEP5 MTAP PTPRE TMEM179B KLHL5 STK17B ELOC AKAP12 MYO5A SMC4 CPEB2 MRPS10 MRPS7 MARCKSL1 SSR2 BZW1 ID4 MZT1 CMTM3 MSRB1 UACA PSMA4 MFSD11 SLC38A6 PARK7 TPM2 NDUFB6 PRSS23 OSBPL9 CAPZA1 COPRS RBMS1 DAAM1 MLLT11 ARL3 ZNF385A HES4 ISCA2 RPL3 PDIA5 SERPINA5 C19orf12 PIP4P2 TAF9 RASL11B SNAI2 CTNNB1 TLN2 ARL6IP4 RPS9 SERP1 PHTF1 EFR3A ACLY ARL5B DNAJB5 JAK1 SEPTIN7 CCDC124 BIRC2 ARL5A ARL4A FH FXYD5 FGG TFG GPX7 TPGS1 PYURF NME4 HS3ST3B1 LEPROTL1 MAGED1 PRMT1 WIPI1 PTGES3 FABP5 PPP4C GLIPR2 P3H4 MED8 RPL6 OSTC DCBLD1 MPDZ SSR1 AFAP1L2 LOXL2 SDC2 TMEM263 RPS14 UGDH SYNE1 SNAP25 RAB1A PIH1D1 MFSD1 SNU13 SLC4A7 LTN1 DPYSL3 TMSB4X AFP PARVB VBP1 SNRPD2 CEP15 UBE2V2 MCRS1 RTKN2 MXRA7 CHCHD2 PHLDB1 GTF3A EFHC1 GOLGA7 IGFL2 PIEZO2 EIF3L DHRS2 KXD1 ARFGAP1 SACS RPL7A EPHB6 UFC1 IDS CSNK2B INSIG2 EID1 PUF60 SH3BGRL3 RBM3 KLF7 CCN1 TET3 DNAJB11 TBPL1 DDOST SLC25A6 RAN ATP6V1G1 CD59 DLC1 TAGLN2 LAMB1 PDLIM2 CFL1 KCTD9 F10 IL11 STX5 TPST2 TXNL1 MAP1LC3A TP53I3 CCT8 LMF2 CFHR1 EIF4EBP1 PTK2 HIGD1A RTKN KYAT3 RNPS1 SFXN1 DRAP1 TMED7 CLNS1A COMMD10 ZFAND5 WDFY2 PPIB MYL9 RHOD VPS26A WDR18 MICU2 ASAP2 R3HCC1 ECE1 ABI2 FJX1 SS18L2 SPATS2L PSMC3 TAF6 PTGFRN CBX5 CCT7 FADS3 NDUFAF4 APOA1 PSMG1 NT5C3B UTP11 TCEAL8 RPL34 SDF2 MEAF6 GPC1 RAB31 SRP14 HMGN1 A2M C14orf119 ARL6IP6 GLMP FIBP HS3ST3A1 AP2M1 NELFE KIF21A RAB5A TECR COMMD8 ARMC10 ANXA5 JMJD8 ITGA11 CEP170 MORC4 BLOC1S1 HNRNPA1 PDXK FHL3 CXXC5 MTFR1 DSP GRB10 INO80C DERL1 PTPN14 MED4 PSMA1 DKK3 ENO3 PEX10 AGA DYNLL1 FGFR1OP2 NDUFV2 ARPP19 NAV1 RUNX1 SKA2 TIMM8B FADS1 FAM229B RPL39 FERMT2 SERPINE2 INAFM1 WSB2 BBOX1 SAR1A LMCD1 MMD SPTSSA EIF2S1 TBC1D7 SHISA4 CSGALNACT2 RAB28 THBS1 TNFAIP8 EHBP1 ASAP1 NOP53 JOSD2 F2 BHMT2 LRRC59 PYGL DCTN3 OPN3 PIP4K2A HIC1 SNRPB ZEB1 RPS19 MRPL19 TNS1 MSRB2 SALL1 MIX23 EXOSC4 MEIS3 BCAP29 RPS5 FBXO7 TNFAIP1 SERBP1 RUVBL2 MRPL51 DUSP5 STMP1 ERCC1 MAPRE1 CCT4 NGF NHERF2 MAPK1IP1L ACTR1A UXT ABCE1 KDELR2 QPRT CRIPT HCCS NAP1L1 TSPAN6 GPBP1 ZNF593 NRAS TXNL4A FBXO32 ETFRF1 TXNDC9 C11orf58 GET3 VCL SPOCK3 ISOC2 LRRC17 MSN ATP6AP2 BTG1 NFU1 HOMER3 PSENEN GNL2 TMEM208 SRSF6 SWI5 CCDC34 RSL1D1 ALB TOR1A WBP11 PMAIP1 CDC42 PPP1CA PTPRS YIPF5 TMEM126B IGFBP7 PPIL1 MT1F HAT1 PMM1 TCTN1 SKP1 NUAK1 SLC16A4 SEC11A CD52 SOX4 VAPA CDKN2A CHIC2 GLRX3 SPARC NREP MT1X BLMH SLC39A6 CNIH3 TPST1 DIMT1 APOA2 YRDC STRAP RRAS2 YPEL5 CCDC126 TERF2IP YWHAE AP3S1 PCBP2 NMD3 SNAPIN IER2 HBP1 TSPAN9 NDUFA11 GDI2 PCGF2 C5orf15 JUNB TGFB1 DHRS4L2 ABHD12 ADIPOR1 ELOVL4 SLC9D1 EIF4E2 RTN4 H3-3B WEE1 SEC22B TMED1 NOSIP GEM MIB1 GALNT2 DCBLD2 USO1 S1PR3 CHST3 STARD3NL TSR2 PABPC4 ASNSD1 C3orf52 GFPT2 POLR2D KDM6B LOX UBA2 CLPB APOE MARCHF5 ACOT9 PDHB CDC123 BABAM1 GPN1 PPP1R11 RFK UBE2N DYNLT3 MAGED2 PTP4A2 FBN1 DDB2 RBM8A CTHRC1 SMAD7 RPL7 MMP2 PSMB1 ADAM19 TMED2 ZNF608 M6PR ANXA8L1 BTF3L4 HSPA8
Column: EMS151900-supplement-Figure_6_Source_Data.xlsx-DEG_HBO_differentiation_to_chol-Unnamed_12

Genes (864): ABRACL FAM110B COMP TSPAN2 TMEM17 SELENOM NR4A2 CDH2 TUBB2A CD151 KLHDC8B KCNN4 DSC2 SNAP25 ALPK2 CRIP2 RCN3 NUMBL BAX LEFTY1 FRMD6 CLDN4 SLN ABLIM3 GPC1 LAMP2 CD9 PIEZO2 MICA SMIM3 IQCK ENAH HMGA2 S100A2 GRB10 SPARC PLEKHO1 KCTD11 RHOC MMP2 NTN4 SLC49A3 CD44 SLC52A2 TMEM167A RAB4B SHISA4 BCAR3 CHST2 ATOSB PWWP3B KSR2 BCL11A TGFBI CRLF1 SLC6A8 ZNF267 SEMA3C KRT18 APCDD1L UACA JAK1 TIGAR PSMD2 ARPC5 CKLF CD59 VSTM4 PEDS1 PNMA1 PDE5A TNFAIP8 DNAL1 NKAIN4 SLC25A51 C19orf33 OSTM1 PGM2L1 TFF1 NBPF14 SLC35G2 C8orf48 ID4 EGLN3 PTGER2 P4HA2 TANC2 AREG KCNK1 EDA2R CDKN2A ADA MLLT11 SRPX2 PDLIM4 HS3ST3A1 FAM168A VGLL3 HIVEP3 PORCN PDGFA KDM6B JUNB ASAP2 GAS6 RGS2 ANXA2 PFKFB4 CDKN2B DNASE2 NCS1 ZNF274 TMEM54 TGFB2 DNAJB5 DNASE1L1 P4HTM MFSD11 ODF2L ARL6IP5 MFGE8 S100A16 RGS20 XRCC4 BBOX1 GPR87 LAMC2 WWTR1 OSBPL3 PRR5L GLS PSD3 F2RL1 CCZ1B PXN NFIA NPPC PGBD5 GABARAPL1 KIAA1549L DNM1 CNTNAP2 LTBP4 SPOCK1 RAMP1 KDM5D SUSD4 TGFB1I1 LAMA5 CERCAM GUCA2A PYGB POLD4 BMP1 PODXL EPS8L1 SUSD6 MYL9 COLEC12 IFT22 PACS1 GPC6 HOMER2 BEND6 EGR3 GNPDA2 DZIP1L NRP2 RELB LOX ATP1B1 TUSC3 PLPPR2 SEMA7A SH3BP5L FLYWCH2 KIF3C GTSF1 RPS27L KIRREL1 MAP1B TAGLN3 CARD11 GADD45B FLNC NAV1 ENO3 CFAP36 APBB2 NES WDR54 CAVIN1 RALB SUSD1 PTPRN ZNF385A DUSP4 TWF1 ETV6 CMTM3 TIAM2 TSPO TIMP1 AGRN EGR1 KLC2 RUNX1 PAWR RAB30 SACS SRGAP2 BLOC1S2 TPM1 SAMD9 ADAMTS6 UBTD1 NABP1 CNN2 PLK3 NUDT4 ZC3H12A JAG1 MALT1 DSE MAML2 SEL1L3 TPBG FBLIM1 TNFRSF18 FILIP1L ZDHHC24 ACTR3 PCNX2 SOX9 SNX25 PTGES TMEM184B COL5A1 RRM2B FMNL3 BDNF DCBLD2 LGALS1 TWSG1 MYLK FHL2 DAAM2 CBFB UBE2E3 SUMF2 CADM1 LGALS3 ITGB1 ITGB8 PBXIP1 ZNF503 HSD11B1L NUDT18 DCBLD1 SLC16A4 ABHD2 PCSK1N SLC39A10 FHOD1 ZNF608 FBXL20 KRT8 THBS1 BBC3 CTNNB1 BMP6 PLPP4 TNFRSF10B M6PR GREM1 JOSD2 FOSB CHST3 GAD1 LRFN4 NOL3 SMURF2 IDS ZNF469 CEMIP2 MSN KRT7 EFHD2 SHKBP1 TPM4 TSPAN15 ABCC3 LBH TM4SF1 MEAK7 CDKN1A MORC4 TRADD AGPAT4 BTBD19 SLC35F6 DHRS2 ENPP1 CACHD1 SRGAP1 GNG12 MRTFA SH3KBP1 USH1C HMGXB3 TMEM132A TMEM59L PIEZO1 EFR3B PLP2 LIMK2 PFDN1 ITGA11 ABTB1 TAGLN2 MOSPD1 LMCD1 SCG5 FUT8 STK38L AXL SLC22A4 ANGPTL4 PACC1 MDFIC MCUB FBXL8 SYTL2 SOX4 GATD3 SRPX SPSB1 PHLDA1 UBE2D1 SYTL5 PLEKHB1 ZNF880 CBX6 BRD3OS S100A11 CTXN1 KIAA0040 LAMP5 USP9Y SLC7A5 CTHRC1 TFPI2 MAP3K8 TNFAIP1 LEFTY2 LTBP3 CYTH2 GLIS3 SVIL CIZ1 GPR161 ITGA2 CD52 PIERCE2 NIPSNAP2 GALNT18 C1orf216 FAM89B STRA6 PDLIM7 NBL1 SLC4A7 PALLD HES4 FOSL1 MXD1 FHL3 TMEM92 ABR POMT2 SLC2A12 GEM ITGA3 FLNA PKIB DDX3Y ECE1 ZYX DHX32 PDGFRA DLGAP4 CEP15 COL9A2 FJX1 RHOF TMEM158 GIP BIN3 NR1H2 COL7A1 EPDR1 MUC12 TBPL1 BTBD1 TMEM117 DDR1 ITPR3 MYH9 SERPINE2 MYADM OSCP1 BHLHE40 LYPD1 CDC42SE1 ITPRIPL2 ANKH PLXND1 WLS STXBP6 ZDHHC2 IL15 SMOX CERS5 RNF152 PFKP MVP NME7 FBXO2 ACTA2 ULK4 FLRT2 PTPN14 GPR137B NXPH4 CAPN2 PRAG1 ARMH4 TIMP3 TSPAN5 PIM1 CELSR1 ROR1 MAPRE3 RAB3B CHIC2 KIF3A SIRT6 ADGRG1 G0S2 MLXIP TRIM8 KLHL5 SPATA18 STX1A EGFR EMILIN2 AFAP1L2 ANXA8L1 SLC25A24 COL1A1 ADAM12 SGK1 MICAL1 PMAIP1 CD58 BSG FXYD5 GAL IER3 PLA2G15 DACT1 FBXO32 PTPRE NICOL1 CLCF1 FOS AP1S1 ORAI2 VCAN IL7R PPP3CA UBASH3B RASAL2 TES DYNLT3 IFRD1 RHBDF2 ANXA8 PRSS23 TNFRSF21 SPRING1 SH3BGRL3 MTHFD2 KLHL24 TENM3 S1PR3 C3orf52 F2R TBC1D10A EHD2 ECHDC3 ARPC1B PTGFRN BMP2 PLAUR IMPDH1 TLL2 TUBB6 DPP7 FHOD3 IGFBP7 SEMA3D BBLN CDCP1 TET3 GPR157 SGCB TRABD2B KCNC3 EIF1AY PHLDA2 KRT19 TPST2 C12orf75 SHB CLTB IFI27L2 G6PD PRSS3 QSOX1 SRGAP2C COQ10B IER2 TAGLN IL11 EPHB6 RRAD MYO10 OXTR FKBP7 WFDC3 NEDD9 MAP1LC3B KIAA1755 CST6 TIMP4 PLK2 SPECC1 LIMD2 RPS4Y1 RASL11B AMOTL2 AMIGO2 SERTAD1 ODAPH RND1 DBN1 CASTOR1 ARSG RHOD CHPF2 PHKG1 FKBP1A S100A3 MTURN NPC2 HEY1 TMEM120B ATF3 GPX8 SLC10A3 MMP14 PHLDB1 FOXS1 ELK3 SHC4 SMAD7 SPHK1 CTTNBP2NL EPHB2 TMC7 PTK7 TUBA1A MSANTD3 C18orf32 CCN2 LIMS1 H4C8 CCND3 ENC1 CHST11 DLX2 EIF5AL1 CCDC74A OLFM2 SERPINE1 CHST1 SPRY2 RAB31 LRWD1 ITGB6 LIF DPCD GULP1 IL32 PPP1R13L PAPPA NIBAN2 SLC41A2 IFITM10 TMEM190 SERPINB8 COL9A3 HSPB8 P3H2 MYC MLLT3 USP6NL ATP6V0B NOX4 TMSB10 SIRPA BMPR2 GRAMD1A EGR2 ZBTB38 BEAN1 HAPLN3 MICAL2 TMSB4X TSPAN13 PLEK2 VMP1 SLC16A2 EFHC1 WNT5B NTNG1 MAP1LC3A FSCN1 EPS8L2 ANXA5 SEMA3B ANXA1 NECTIN4 MDFI KREMEN1 SNAI1 LPCAT4 PLEC DKK1 TNFRSF19 F3 KCNG1 INHBA IGFL2 PKM BGN GOLT1B SEZ6L2 PMEPA1 TRIO CNN3 SPINT1 DSG2 RRAS ATP1B3 WDR73 KLF4 TM2D1 MED21 MLPH PRAF2 BMF RRAS2 SLC20A1 SAMD11 COL6A3 ADAMTS12 LRRC17 SRD5A1 SYT11 MRC2 DPYSL3 GRIA3 ZNF71 PPP1R15A GLIPR2 PCDH9 ENDOD1 NNMT DUSP10 SH3RF1 MEDAG VIM PPP1R14A PTHLH CDC42EP2 NCF2 NDFIP2 PDGFC WNT7B AKT3 ZFY TUFT1 FN1 QPCT HPGD FBN1 LRP10 KLRC2 BICC1 LTBP2 FGFR1 TESC LRRC8C CCNA1 LIMK1 MBOAT2 ULK1 UBXN11 HEYL RAB22A ARMC10 TNC EFNB2 YKT6 ZMAT3 RECK NPHP1 LAMB3 SLC75A1 TGFB1 SFXN3 VASH1 CREB5 ARL4C CFI NKD1 DEAF1 ADAM19 FERMT1 GFPT2 VCL CAV2 BMERB1 STK17B NGF C1orf56 TAX1BP3 ANOS1 ACOT9 DKK3 SMIM29 PLAU LARP6 SULF2 CD55 TPM2 SAT1 APLP1 TNFRSF12A LOXL2 FAS MAP7D1 KCNC4 CPEB2 GALNT10 FANK1 SEC14L2 TNFRSF10D UNC5B EIF5A2 SCUBE3 ADAMTS16 KLF5 SKIL ARMC9 CFH PHLDA3 COL1A2 ARAP2 OCIAD2 ANKRD1 MFSD12 ABCB1 SPRY4 HBEGF IGFBP5 IGFBP6 MAFK DUSP1 SRGAP2B SGCA GLIPR1 CARMIL1 PITPNC1 DDB2 PPDPF RNF128 FIBCD1 TCTN2 HYAL2 IQGAP1 NANOS3 FSTL3 AP1S2 ABHD12 WSB2 AEN AKAP12 ID3 CDH6 ZNHIT2 PCSK5 MMP24OS LOXL4 ME3 UCK2 OSBPL10 PTPRS JUN SPOCK3 MSX1 YIPF5 ITGAV SPOCD1 ST3GAL4 BCAR1 TINAGL1 TMEM9B TNS1 NIPAL3 SELENOT PITPNM1 LEF1 MYOF GAS2L1 MYO5A TOR1A ABTB2 EMP3 HTRA1 CNN1 IQCE SRRD SLC7A1 SPP1 RASD1 MXRA7 CCN1 LIMA1 MEIS3 PPIC PMP22 PIK3CD SLC16A3 CPE CREB3L1 TMEM50A VASP NDRG4 NBDY MRAS FGF1
Column: EMS151900-supplement-Figure_6_Source_Data.xlsx-DEG_HBO_differentiation_to_chol-Unnamed_24

Paper: PMC7617064 (part 15 of 20)
